Paper: PMC7969640
Gene lists read by software from the paper's tables and supplementary files (Rummagene). Names were converted to human gene symbols, whatever the organism studied; row order is not kept.

Column: fmed-08-626554.nxml--Primer
Caption: method. The primer sequences for ZBTB20, TRPV1, TRPA1, TRPM8, and GAPDH are shown in **Table 1**  Primers sequence for RT-PCRZBTB20TRPV1TRPA1TRPM8GAPDH
Genes (5): ZBTB20, TRPV1, TRPA1, TRPM8, GAPDH
